Source: Rummagene, which extracts columns of genes from supplementary tables. Genes are given as human symbols even where the study used another organism, and not in the table's order.

Genes (178): SIRT2 PRDX5 PXDN HSD17B12 CD36 APOE LDHC SRXN1 ABCC4 CCL5 OGG1 FOXM1 DNAJB9 RNF4 ELOVL6 GSTO1 ACOT8 CBR3 ABCC3 HKDC1 ACOX2 MGST1 PTPN14 UGDH ABCC1 MTHFD2 FBP1 SUMO2 BRCA1 IDH1 G6PC1 OXSR1 GSTM1 PSMB5 PSMB6 MLYCD GLS CAT TESMIN AKR1C3 PSME1 GGT1 PSMA4 KEAP1 RNF7 NCF2 SREBF1 TXNRD2 MAFG CEBPB GSR PALB2 UBE2H BAG2 MSRA COXFA4 PNKP EMCN PRDX3 HMOX1 NCOA7 GPX5 ACOX1 G6PD SLC7A11 ACLY AKR1B10 AKR1B1 MARCO UBE2K PRG3 GLRX HSD17B2 BNIP3 MPV17 ACOT7 EGFR UGT1A6 PPARG AKR1C1 GSTT1 GTF2I IDH2 SDHA PDLIM1 PTGS2 PLA2G7 PPARA NFE2L2 ALDH1A1 CXCL2 SESN2 DGAT2 MYC PSMA7 AKR1C2 PREX1 ABCC2 ACACA ATOX1 RXRA TTN BLVRA PLIN2 ELOVL5 CSDE1 COX4I1 TKT PGD FHL2 PRNP FASN PRDX6 CYBB STK25 NDUFS2 ARNT SIAH2 GGTLC1 BTRC ELOVL2 NOX1 CYGB PTPN1 ALDH9A1 SOD2 PNPLA2 UCP2 ESD ADH5 ACSL5 MGST3 MDH1 PSMB3 TNF FTH1 ME1 ABCB6 DUSP1 SULT1A2 DHCR24 GSTM4 ALB ELOVL3 EPHX2 PGAM1 GSS PPAT BAAT TBXAS1 DUOX1 CYB5R3 PSMB2 GPX7 IPCEF1 NRF1 ABCC5 GSTA1 GPX3 TMX4 PTGS1 LHPP TXNDC2 CYBA HK1 TXNRD1 CYP1B1 EPX TRAPPC6A TXN MPO GLA GCLM SESN1 SUMO1 ALDH3A2 FTL PTGR1
Column: 13054_2015_1052_MOESM2_ESM.xlsx-Sheet1-Gene_Symbol

Genes (26): SIRT2 PPARA PLIN2 PNPLA2 PTGS2 TKT ACOX1 GPT PCK2 TXN NDUFS2 PRKAA2 ARNT LHPP PTGS1 G6PC1 FBP1 STK25 EPHX2 RXRA ALDH3A2 DUSP1 PTGR1 ELOVL3 CD36 ALDH1A1
Column: 13054_2015_1052_MOESM3_ESM.xlsx-Sheet0-Symbol

Genes (24): ACOT8 ACOT7 PTPN1 GCLC SOD2 RNF7 NOX1 NRF1 PPIG PRKAB1 GPX4 DGAT2 AKR1B1 NQO1 NOX4 PRDX2 CYBB CYBA NCF2 MAFG UCP2 CAT PGD GCLM
Column: 13054_2015_1052_MOESM6_ESM.xlsx-Sheet0-Symbol

Genes (92): CYGB PXDN PRKAB1 MAFG GLRX PTPN1 ADH5 PTGS1 GSS MDH1 PGD GPX4 GSTM1 ABCC5 PDLIM1 DGAT2 TMX4 MPO NCOA7 GGTLC1 CYBB ELOVL6 ELOVL5 ABCC2 SIRT2 GCLM NOX4 CAT ABCC4 NRF1 GSTM4 SULT1A1 PRDX1 PRDX2 TESMIN ATF4 ARNT IDH2 SOD1 NQO1 NFE2L2 GLA NUDT1 FECH HSP90AA1 SQSTM1 GGT1 ACOT7 NOX1 UBE2H CCL2 CBR3 FADS2 MYC PRDX4 ALDH3A2 PALB2 FOXM1 NCF2 ESD PTGS2 SESN2 RNF7 TRAPPC6A ALDH1B1 BNIP3 G6PD FTL DUSP1 PPAT SOD2 PPARGC1B AKR1B1 MGST1 GCLC TKT TTN IDH1 TXNRD1 UCP2 CYBA PREX1 CYP1B1 TBXAS1 ACOX1 RXRA ACOT8 MSRA GSR FTH1 CEBPB HKDC1
Column: 13054_2015_1052_MOESM4_ESM.xlsx-Sheet1-Gene_Symbol

Genes (25): ARNT GLRX FTH1 ELOVL5 PTGS2 BNIP3 GSTM4 PDLIM1 GSS PRDX1 GLA G6PD TXNRD1 SOD1 FADS2 MGST1 ELOVL6 NFE2L2 SQSTM1 ESD IL1A PREX1 FTL GSTM1 GSR
Column: 13054_2015_1052_MOESM5_ESM.xlsx-Sheet0-Symbol

Genes (267): ALDH3A1 DGAT2 NRF1 DNAJB4 OGG1 AKR1C1 FBP1 ALB IDH1 CXCL2 PNPLA2 ADH5 GLRX MT3 FADS2 PSMB5 SDHA LIPH CBR3 PRDX1 FTHL17 UBE2H NCF2 GGTLC1 PNKP ALDH1B1 GSTM4 PSME2 MPO TXNDC2 FGF21 TXNRD2 UCP2 PSMA1 PTGR1 FECH PSMA4 ALDH1A1 NR4A2 BLVRB BRCA1 FTL HMGCS1 FTH1 CCL2 HSD17B2 PDGFB CEBPB ABCC2 SFTPD CD36 DUOX1 FHL2 PTGS2 JUN IPCEF1 PSME1 PSMB1 TMX4 FGFBP1 GPX2 PRDX6 G6PD SESN2 GCLM SIAH2 GPX3 CYBA NUDT1 ABCC5 SULT1A1 GSS PSMA3 GSTM1 CYBB SGK2 ATOX1 TRAPPC6A PRKAB1 MTHFD2 PARK7 ABCC1 ACACA STK25 DHCR24 CES1 APOE CYP1B1 GSTP1 SOD2 SULT1A2 SOD1 NOS2 GSTO1 PRG3 SESN1 ANGPTL7 RNF7 HKDC1 CAT CCS TTN ALDH9A1 GSTT1 SELENOP MGST3 LIPG CYP2S1 MGST1 ME1 PXDN PPARG MSRA EPX GCLC CYGB NOX5 LHPP FGF8 LPO GLS PPARGC1B ELOVL3 RXRA GLA PLIN2 ELOVL6 NDUFS2 MARCO SUMO1 MYC PSMB6 UBE2K PLA2G7 HMOX1 EGFR SLC7A11 TPO GPR156 ABCC3 PPARA COX4I1 GPX5 GTF2I OXSR1 MDH1 AHR MBL2 SLC6A9 PSMB3 GPX7 SIRT2 PTPN14 ACSL5 ALOX12 PPARGC1A ATF4 GGT1 UGT1A1 PPAT NOX1 GSTA1 AKR1B1 GPX4 PRDX5 ELOVL2 OXR1 AKR1C3 HSD17B12 ACOX1 FOXM1 DUSP1 PRDX3 PRDX2 RNF4 LIPC HSP90AA1 PXDNL AHSA1 NME5 SREBF1 PGAM1 ARNT COXFA4 EMCN ADAMTS1 HSPB8 TKT PDLIM1 GPX1 ELOVL5 FABP2 NCOA7 NQO1 SELENOS MLYCD CBR1 ABCB6 AKR1B10 PRNP FASN UGT1A6 SUMO2 FABP1 PTPN1 AOX1 SPINK1 BNIP3 CYB5R3 PRDX4 DNAJB9 CCL5 MAFG ALDH3A2 TXNRD1 BLVRA UCP3 SRXN1 HSD17B7 CCN1 TXN EPHX1 IDH2 ALDH7A1 PGD BAAT ACOX2 NFE2L2 PGAM5 ABCC4 EPHX2 ACLY DUOX2 ESD GPX8 GSR TGFB2 UGDH MB SQSTM1 PREX1 PTGS1 MPV17 ADH7 KEAP1 NOX4 BAG2 TESMIN CSDE1 GSTZ1 NOX3 PALB2 SOD3 TNF TBXAS1 AKR1C2 BTRC ACOT8 LDHC PSMA7 PSMB2 SCARA3 KRT1 G6PC1 HK1 ACOT7 IL6
Column: 13054_2015_1052_MOESM1_ESM.xlsx-Sheet1-Gene_Symbol

Paper: PMC4574004
